Gene lists read by software from the paper's tables and supplementary files (Rummagene). Names were converted to human gene symbols, whatever the organism studied; row order is not kept.

Genes (10): PMP22 CCND2 TPM1 EIF4A1 SERPINE1 ZNF90 UBB ID3 ODC1 VIM
Column: 12964_2025_2360_MOESM1_ESM.docx-6-F_Cluster_5

Paper: PMC12699914
